Source: Rummagene, which extracts columns of genes from supplementary tables. Genes are given as human symbols even where the study used another organism, and not in the table's order.

Genes (20): COG5, CNIH3, CNOT10, CREB5, COL25A1, CPQ, CLVS2, CRLF2, CLN3, CNGB1, CRY2, CNTN1, COL4A5, COL5A3, CLNS1A, CNTNAP2, CPVL, COMMD10, CNTN5, COL13A1
Column: ab-22-0432-Supplementary-Table-8.pdf-38-CLIP2
Caption: for BD (Fst>0.29, θπ>2.10), GY (Fst>0.19, θπ>2.40), HZ (Fst>0.20, θπ>2.35), and OL (Fst>0.21, θπ>2.33) (**Supplementary Table S8**)

Genes (19): DACH1, CTNNA3, CYTH4, DCAF7, DAW1, CWF19L2, DEFB115, CXCL14, DGKZ, DGKH, DCP1A, CYBB, CTNND2, CSN1S1, CSN2, DCAF5, DHFR, DBX2, DCDC1
Column: ab-22-0432-Supplementary-Table-8.pdf-39-CSMD1
Caption: for BD (Fst>0.29, θπ>2.10), GY (Fst>0.19, θπ>2.40), HZ (Fst>0.20, θπ>2.35), and OL (Fst>0.21, θπ>2.33) (**Supplementary Table S8**)

Genes (19): DNAH14, DPH6, DSCAM, DLGAP1, DIXDC1, DST, DLG3, DSE, DLG2, DHX15, DMD, DTNA, DPY19L1, DNAH9, DSCC1, DTX4, DOCK9, DPY19L4, DSCAML1
Column: ab-22-0432-Supplementary-Table-8.pdf-40-DHRS3
Caption: for BD (Fst>0.29, θπ>2.10), GY (Fst>0.19, θπ>2.40), HZ (Fst>0.20, θπ>2.35), and OL (Fst>0.21, θπ>2.33) (**Supplementary Table S8**)

Genes (18): EPB41L4A, ENPP2, ERC2, ERG, EIF4E3, ERC1, EFCAB3, ENOX2, EFNA5, EFL1, EDA, EHBP1, ERBB4, EDIL3, EPC2, ELL2, ELMO1, ENPP3
Column: ab-22-0432-Supplementary-Table-8.pdf-41-DTX4_LOC101109907
Caption: for BD (Fst>0.29, θπ>2.10), GY (Fst>0.19, θπ>2.40), HZ (Fst>0.20, θπ>2.35), and OL (Fst>0.21, θπ>2.33) (**Supplementary Table S8**)

Genes (22): FAM13A, FAM241A, FAM20B, FAM184B, FAM43A, ERMP1, ARB2A, FBRSL1, EXD2, EXOC7, ERO1A, ERP27, EXOC6B, FBXO43, ATOSA, FAM234B, EXOSC10, FAM163A, ERICH1, ESRRB, ERGIC1, F8
Column: ab-22-0432-Supplementary-Table-8.pdf-42-ERG
Caption: for BD (Fst>0.29, θπ>2.10), GY (Fst>0.19, θπ>2.40), HZ (Fst>0.20, θπ>2.35), and OL (Fst>0.21, θπ>2.33) (**Supplementary Table S8**)

Genes (23): FRG1, FBXO43, FYB2, GABRA3, FIBCD1, FRMD4A, FSHR, FOXP1, FLI1, FHOD3, FGF14, FGF13, FOXP2, FHIT, FLNB, FRY, GABRA2, FOXN2, FRZB, GABPA, FBXW2, FCHO2, FMR1
Column: ab-22-0432-Supplementary-Table-8.pdf-43-FBXO43
Caption: for BD (Fst>0.29, θπ>2.10), GY (Fst>0.19, θπ>2.40), HZ (Fst>0.20, θπ>2.35), and OL (Fst>0.21, θπ>2.33) (**Supplementary Table S8**)

Genes (25): GEMIN5, GJD4, GRIK1, GDF6, GALNT2, GALNT16, GABRA3, GK5, GMPS, GCNT4, GRID2, GET1, GPD2, GRIN2A, GATM, GRIA4, GDAP1, GGCT, GRM8, GPM6B, GALNT10, GLI3, GLRX, GPR107, GABRA6
Column: ab-22-0432-Supplementary-Table-8.pdf-44-GABRA3
Caption: for BD (Fst>0.29, θπ>2.10), GY (Fst>0.19, θπ>2.40), HZ (Fst>0.20, θπ>2.35), and OL (Fst>0.21, θπ>2.33) (**Supplementary Table S8**)

Genes (18): HOMER1, HIP1, HORMAD2, HERC3, HSPG2, HSD17B7, HSPA12A, HDAC9, GRM8, HECW1, HEG1, HERC6, GSG1L, HNF1A, GTPBP10, GSE1, GTF2E2, GULP1
Column: ab-22-0432-Supplementary-Table-8.pdf-45-GRM8
Caption: for BD (Fst>0.29, θπ>2.10), GY (Fst>0.19, θπ>2.40), HZ (Fst>0.20, θπ>2.35), and OL (Fst>0.21, θπ>2.33) (**Supplementary Table S8**)

Genes (21): IPCEF1, IL17REL, ITGA8, IGDCC3, IQCM, IL1R1, INTS6L, IKZF3, IL22RA1, IGF2, IQSEC3, HSPG2, HTR3B, IGFBP7, INPP4B, IFRD1, IQGAP3, IL27RA, IRF8, IQSEC2, IMMP2L
Column: ab-22-0432-Supplementary-Table-8.pdf-46-HSPG2
Caption: for BD (Fst>0.29, θπ>2.10), GY (Fst>0.19, θπ>2.40), HZ (Fst>0.20, θπ>2.35), and OL (Fst>0.21, θπ>2.33) (**Supplementary Table S8**)

Genes (25): KCNAB1, ITGAE, KDM6A, IQSEC2, KCNIP4, KCNH8, ITSN1, KCNN2, IQGAP3, INTS6, KIAA0319L, KCNK10, JAK2, KCNH5, KIAA1549L, KCNQ1, IQSEC3, JARID2, KCND2, KAT2B, ITPR2, KHDRBS2, DRC9, ISLR2, IQCM
Column: ab-22-0432-Supplementary-Table-8.pdf-47-INTS1_MAFK
Caption: for BD (Fst>0.29, θπ>2.10), GY (Fst>0.19, θπ>2.40), HZ (Fst>0.20, θπ>2.35), and OL (Fst>0.21, θπ>2.33) (**Supplementary Table S8**)

Genes (14): KIAA0825, KLF12, ITPR2, KLF6, KCNQ1, KCNAB1, JDP2, KCNMB2, KIF13A, KCNIP3, KIRREL3, KDM6A, JAK2, KCNIP4
Column: ab-22-0432-Supplementary-Table-8.pdf-47-ITGB1BP2_NONO
Caption: for BD (Fst>0.29, θπ>2.10), GY (Fst>0.19, θπ>2.40), HZ (Fst>0.20, θπ>2.35), and OL (Fst>0.21, θπ>2.33) (**Supplementary Table S8**)

Genes (14): KNG1, LAPTM4A, LAMA1, LAMB4, LCORL, LDB2, LARP1, LANCL3, KMT5A, KLHL1, KMT2A, KLHL13, LGR4, LCA5L
Column: ab-22-0432-Supplementary-Table-8.pdf-48-KLHL1
Caption: for BD (Fst>0.29, θπ>2.10), GY (Fst>0.19, θπ>2.40), HZ (Fst>0.20, θπ>2.35), and OL (Fst>0.21, θπ>2.33) (**Supplementary Table S8**)

Genes (17): LRCH1, MAPK8, MAGED1, LUZP2, LRRFIP1, LRBA, LRPPRC, MAPT, LRP1, MARK2, LVRN, LRRC49, MAOA, MAP1LC3B, MAGI1, LYN, MAD1L1
Column: ab-22-0432-Supplementary-Table-8.pdf-53-LOC121819170
Caption: for BD (Fst>0.29, θπ>2.10), GY (Fst>0.19, θπ>2.40), HZ (Fst>0.20, θπ>2.35), and OL (Fst>0.21, θπ>2.33) (**Supplementary Table S8**)

Genes (22): MAGI2, LY6D, MAN1C1, MACROD2, METTL4, MET, MAGT1, LTBP1, MINDY4, MBNL3, MAP3K4, MGAT4C, MAD1L1, MAP4K4, MICAL2, MAP3K2, MAFK, MIB1, MGST2, MAPK4, MEPE, MBOAT1
Column: ab-22-0432-Supplementary-Table-8.pdf-53-LRRC69_OTUD6B
Caption: for BD (Fst>0.29, θπ>2.10), GY (Fst>0.19, θπ>2.40), HZ (Fst>0.20, θπ>2.35), and OL (Fst>0.21, θπ>2.33) (**Supplementary Table S8**)

Genes (18): MED4, MRPL19, METTL4, MEPE, METTL15, MMADHC, MITD1, MOV10L1, MFSD6, METTL25, MICAL2, MLC1, MRPS14, MGST2, MET, MSI1, MED7, MKNK2
Column: ab-22-0432-Supplementary-Table-8.pdf-54-MC1R_TCF25
Caption: for BD (Fst>0.29, θπ>2.10), GY (Fst>0.19, θπ>2.40), HZ (Fst>0.20, θπ>2.35), and OL (Fst>0.21, θπ>2.33) (**Supplementary Table S8**)

Genes (20): MS4A18, MLC1, NCAPD3, MYOM1, MTHFD1, NCAPG, MOB2, MTOR, MRPS31, MRPL19, NAP1L1, MUC16, NARS2, MYOZ2, MSI1, MRTFA, NCAM1, MYO16, MTCL1, MIPOL1
Column: ab-22-0432-Supplementary-Table-8.pdf-54-MINDY4
Caption: for BD (Fst>0.29, θπ>2.10), GY (Fst>0.19, θπ>2.40), HZ (Fst>0.20, θπ>2.35), and OL (Fst>0.21, θπ>2.33) (**Supplementary Table S8**)

Genes (20): NKX2-4, NPY, NHS, NEGR1, NOL4, NPRL3, NIM1K, NKAIN1, NLRP3, NOD1, NEK1, NOS1, NPC1L1, NKAIN3, NDC80, NR3C2, NPAS2, NLK, NCOR2, NGLY1
Column: ab-22-0432-Supplementary-Table-8.pdf-55-NCOR2
Caption: for BD (Fst>0.29, θπ>2.10), GY (Fst>0.19, θπ>2.40), HZ (Fst>0.20, θπ>2.35), and OL (Fst>0.21, θπ>2.33) (**Supplementary Table S8**)

Genes (17): NKAIN2, NRXN1, NLGN4X, NOL4, NLRP3, NLK, NKAIN3, NPRL3, NHS, NPY, NTM, NRXN3, NT5C2, NTMT2, NIM1K, NRG3, NSMCE3
Column: ab-22-0432-Supplementary-Table-8.pdf-56-NEO1
Caption: for BD (Fst>0.29, θπ>2.10), GY (Fst>0.19, θπ>2.40), HZ (Fst>0.20, θπ>2.35), and OL (Fst>0.21, θπ>2.33) (**Supplementary Table S8**)

Genes (19): OSBPL6, NRG3, PDCD1LG2, OSBPL1A, NRDE2, NRK, ASAP2, PAWR, PCOLCE2, NT5C3A, PCDH15, NUP153, PAQR5, PCBD2, PAFAH1B1, PDCL3, ONECUT1, NRXN1, NT5C2
Column: ab-22-0432-Supplementary-Table-8.pdf-56-NR3C2
Caption: for BD (Fst>0.29, θπ>2.10), GY (Fst>0.19, θπ>2.40), HZ (Fst>0.20, θπ>2.35), and OL (Fst>0.21, θπ>2.33) (**Supplementary Table S8**)

Genes (24): PCBD2, NTMT2, OGDH, PATL1, PHF2, PACSIN1, PCCA, PHYKPL, PACRG, PDE1A, PAWR, PDZRN4, OPCML, PCOLCE2, PADI4, PBRM1, PHC3, OTOGL, OSBPL1A, PI4K2B, PARVB, PGRMC2, PADI3, PDS5A
Column: ab-22-0432-Supplementary-Table-8.pdf-57-NTMT2
Caption: for BD (Fst>0.29, θπ>2.10), GY (Fst>0.19, θπ>2.40), HZ (Fst>0.20, θπ>2.35), and OL (Fst>0.21, θπ>2.33) (**Supplementary Table S8**)

Genes (22): PLEKHA7, PHF2, PHF14, PKD1L2, PDE8B, PLPPR5, PLCG2, PLXNB2, PDK3, PLS1, PHEX, PLXNA2, POC5, PLD1, PLEKHM2, PDE1A, PIGN, PNPLA7, PHF19, PHKA1, PELI2, PLEKHA5
Column: ab-22-0432-Supplementary-Table-8.pdf-57-PDE1A
Caption: for BD (Fst>0.29, θπ>2.10), GY (Fst>0.19, θπ>2.40), HZ (Fst>0.20, θπ>2.35), and OL (Fst>0.21, θπ>2.33) (**Supplementary Table S8**)

Genes (22): PLEKHM2, PROM1, PLD1, PLPPR4, PLCB1, PKD2L1, PLXDC2, PLCG2, POU4F1, PIP4K2A, PPP1R1C, PRKCA, PRKX, PKD1L2, PPP1R1A, PRDM16, PLS1, POLK, PKP2, PPP3CA, PPP2R2B, PPFIA2
Column: ab-22-0432-Supplementary-Table-8.pdf-58-PIK3AP1
Caption: for BD (Fst>0.29, θπ>2.10), GY (Fst>0.19, θπ>2.40), HZ (Fst>0.20, θπ>2.35), and OL (Fst>0.21, θπ>2.33) (**Supplementary Table S8**)

Genes (27): PTPRG, RAB11FIP2, PRTG, PYROXD1, PTCH2, PSMG3, PWP1, PPP2R3A, PRPH, PTPRD, RAB6B, PRR16, RAD51B, R3HDM1, PROM1, PRDM5, PRKCE, RABGAP1L, PRKAR2B, PPA2, PTCD2, RALGDS, PROM2, PPP2R2B, PRKG1, PSTPIP1, PPP3CA
Column: ab-22-0432-Supplementary-Table-8.pdf-58-POC5
Caption: for BD (Fst>0.29, θπ>2.10), GY (Fst>0.19, θπ>2.40), HZ (Fst>0.20, θπ>2.35), and OL (Fst>0.21, θπ>2.33) (**Supplementary Table S8**)

Genes (25): RCN2, PSTPIP1, RBFOX1, RABGAP1L, RASAL2, RBBP8, PRPH, RARB, PRR16, RAD51B, PYROXD1, RELN, PYY, QRFPR, PUS7, PTPRG, RALYL, RBMS3, RALGPS1, R3HDM1, RBM24, RBM38, RAI2, PRTG, PTCD2
Column: ab-22-0432-Supplementary-Table-8.pdf-59-PRPH
Caption: for BD (Fst>0.29, θπ>2.10), GY (Fst>0.19, θπ>2.40), HZ (Fst>0.20, θπ>2.35), and OL (Fst>0.21, θπ>2.33) (**Supplementary Table S8**)

Genes (24): RBFOX1, RELCH, RFX3, RIMS2, RBFOX2, RELN, RARB, RBFOX3, RNF19A, RASAL2, RAPGEF2, RBMS1, RGS7, RFX8, RIC1, RNF145, RBMS3, RCN2, RETN, REV1, RGS6, RHOBTB3, RECK, RGS22
Column: ab-22-0432-Supplementary-Table-8.pdf-59-RAPGEF2
Caption: for BD (Fst>0.29, θπ>2.10), GY (Fst>0.19, θπ>2.40), HZ (Fst>0.20, θπ>2.35), and OL (Fst>0.21, θπ>2.33) (**Supplementary Table S8**)

Genes (22): SAP30, RP1L1, SAMSN1, SAR1B, RHBDD2, RFX8, RPIA, RRAGD, RRP12, SCAPER, ROBO2, ROCK1, SAP130, RRN3, RNF145, RRH, RNF19A, RORA, ROBO1, RERE, RTN4RL1, SCLT1
Column: ab-22-0432-Supplementary-Table-8.pdf-60-RERE
Caption: for BD (Fst>0.29, θπ>2.10), GY (Fst>0.19, θπ>2.40), HZ (Fst>0.20, θπ>2.35), and OL (Fst>0.21, θπ>2.33) (**Supplementary Table S8**)

Genes (25): SALL1, SCN2B, RYR2, SEMA3A, RORA, ROCK1, SHANK2, SAR1B, RRN3, RNF38, RSF1, SAMD12, SCLT1, SH3PXD2B, SEPTIN9, SHISA9, SCAF11, RPGR, RNF19A, ROR1, RSU1, SHPRH, SH3KBP1, ROBO1, SAMM50
Column: ab-22-0432-Supplementary-Table-8.pdf-60-RNF19A
Caption: for BD (Fst>0.29, θπ>2.10), GY (Fst>0.19, θπ>2.40), HZ (Fst>0.20, θπ>2.35), and OL (Fst>0.21, θπ>2.33) (**Supplementary Table S8**)

Genes (21): SKAP2, SLC7A6, SLITRK6, SLC29A2, SIK3, SLC15A1, SLC23A2, SKAP1, SLC9C2, SLC40A1, SLC24A2, SLC6A2, SMAD1, SLCO1A2, SLC7A9, SLC25A20, SHPRH, SLC2A13, SLC16A2, SIMC1, SLC4A10
Column: ab-22-0432-Supplementary-Table-8.pdf-61-SHPRH
Caption: for BD (Fst>0.29, θπ>2.10), GY (Fst>0.19, θπ>2.40), HZ (Fst>0.20, θπ>2.35), and OL (Fst>0.21, θπ>2.33) (**Supplementary Table S8**)

Genes (23): SPDL1, SOX5, SNTB2, SPAG6, SPP1, SLC7A6, SPINK5, SPON2, SLC7A9, SLC25A43, SLC6A2, SMG1, SLC2A1, SLC7A8, SLC22A3, SLC23A2, SLC2A13, SPATA13, SPTLC2, SLCO1A2, SPCS3, SLC29A2, SLC16A2
Column: ab-22-0432-Supplementary-Table-8.pdf-62-SLC16A2
Caption: for BD (Fst>0.29, θπ>2.10), GY (Fst>0.19, θπ>2.40), HZ (Fst>0.20, θπ>2.35), and OL (Fst>0.21, θπ>2.33) (**Supplementary Table S8**)

Genes (24): STXBP2, SOX5, STEAP4, STARD3NL, SMC5, SUGCT, SULF1, SSBP2, ST7, SPTBN1, SV2A, SNX16, SND1, SPATA22, STARD8, STOX2, SORCS2, SMIM10, SNCA, SMC1A, SOWAHA, STAU2, STARD13, STK24
Column: ab-22-0432-Supplementary-Table-8.pdf-62-SMAD1
Caption: for BD (Fst>0.29, θπ>2.10), GY (Fst>0.19, θπ>2.40), HZ (Fst>0.20, θπ>2.35), and OL (Fst>0.21, θπ>2.33) (**Supplementary Table S8**)

Genes (17): SRRM4, TBC1D1, STK31, TAB2, STOX2, SYTL5, TBC1D5, SYT10, TBC1D22A, STPG2, TCF12, STARD3NL, SSPN, SUGCT, STARD13, STEAP4, TBC1D32
Column: ab-22-0432-Supplementary-Table-8.pdf-63-SRRM4
Caption: for BD (Fst>0.29, θπ>2.10), GY (Fst>0.19, θπ>2.40), HZ (Fst>0.20, θπ>2.35), and OL (Fst>0.21, θπ>2.33) (**Supplementary Table S8**)

Genes (20): TENM1, TBCA, TCF7L1, SYN3, TAF2, SYTL3, TECRL, TBC1D12, TBC1D15, TDRD7, SYNE1, SV2C, SYNPO, TASP1, SYT1, TBC1D19, TBX18, SWAP70, TCF12, TBC1D5
Column: ab-22-0432-Supplementary-Table-8.pdf-63-SV2C
Caption: for BD (Fst>0.29, θπ>2.10), GY (Fst>0.19, θπ>2.40), HZ (Fst>0.20, θπ>2.35), and OL (Fst>0.21, θπ>2.33) (**Supplementary Table S8**)

Genes (25): LYSET, TIAM1, THSD4, TLK2, TMEM182, TCF25, TCF7L1, TMEM71, TMEM248, TDRD7, TEX22, TENM1, TMEFF1, TFEC, TCF12, TMPRSS13, TET1, TDRD15, TMEM117, TMOD1, TESC, TG, TEX11, THADA, TMEM178A
Column: ab-22-0432-Supplementary-Table-8.pdf-64-TCF12
Caption: for BD (Fst>0.29, θπ>2.10), GY (Fst>0.19, θπ>2.40), HZ (Fst>0.20, θπ>2.35), and OL (Fst>0.21, θπ>2.33) (**Supplementary Table S8**)

Genes (27): TMEM127, TMPO, TNS3, TFEC, TMEM63C, TET1, TM9SF3, TNFSF4, TPH2, TMEM185A, TMEFF1, THADA, TNFSF8, THEMIS, TGIF1, TF, TMEM244, TGFBR3, TMEM229A, TOM1L2, TNC, TMEM108, TMEM182, TNIP1, TMED7, TG, TMOD1
Column: ab-22-0432-Supplementary-Table-8.pdf-64-TESK2
Caption: for BD (Fst>0.29, θπ>2.10), GY (Fst>0.19, θπ>2.40), HZ (Fst>0.20, θπ>2.35), and OL (Fst>0.21, θπ>2.33) (**Supplementary Table S8**)

Genes (22): TRHDE, TSC22D3, TYRP1, TNFSF4, TMTC2, TNFSF8, TXNDC8, TPR, TNPO1, TTLL5, TUT7, TMPRSS13, TRIM60, TSPAN7, UBE2W, TNC, TRPS1, TSGA10, UBE4B, TRAPPC9, TTLL8, TSPAN5
Column: ab-22-0432-Supplementary-Table-8.pdf-65-TMPRSS13
Caption: for BD (Fst>0.29, θπ>2.10), GY (Fst>0.19, θπ>2.40), HZ (Fst>0.20, θπ>2.35), and OL (Fst>0.21, θπ>2.33) (**Supplementary Table S8**)

Genes (19): TRIM60, TRPS1, SKIC3, TTC7B, TPH2, TXNDC8, TUSC3, TSBP1, TSPAN5, TPR, TTLL8, TRAPPC9, TXNL1, TSPAN7, TRPA1, TSPAN12, TPK1, TRAPPC11, TSGA10
Column: ab-22-0432-Supplementary-Table-8.pdf-65-TPH2
Caption: for BD (Fst>0.29, θπ>2.10), GY (Fst>0.19, θπ>2.40), HZ (Fst>0.20, θπ>2.35), and OL (Fst>0.21, θπ>2.33) (**Supplementary Table S8**)

Genes (25): UTRN, XKR4, UCHL5, WNT8B, XDH, ZBED3, WDR44, VPS41, USP24, ZBTB44, ZC3H12C, UNC13B, UBIAD1, VAMP7, UST, XPA, USH2A, ZCWPW2, ZDHHC17, UNC79, YES1, ZBTB16, VGLL4, USP9X, XRN1
Column: ab-22-0432-Supplementary-Table-8.pdf-66-UBIAD1
Caption: for BD (Fst>0.29, θπ>2.10), GY (Fst>0.19, θπ>2.40), HZ (Fst>0.20, θπ>2.35), and OL (Fst>0.21, θπ>2.33) (**Supplementary Table S8**)

Genes (25): VPS8, ZBTB44, ZAN, UCHL5, ZBED3, VWC2, UNC13C, ZDHHC17, UNKL, UMAD1, WDR7, USH2A, XRN1, USP10, XKR4, VEGFD, WDR44, UBE4B, ULK4, WSCD2, ZCWPW2, WWC2, WDR20, UBR2, UBIAD1
Column: ab-22-0432-Supplementary-Table-8.pdf-66-UBE2D3
Caption: for BD (Fst>0.29, θπ>2.10), GY (Fst>0.19, θπ>2.40), HZ (Fst>0.20, θπ>2.35), and OL (Fst>0.21, θπ>2.33) (**Supplementary Table S8**)

Genes (14): ZFPM2, ZFTA, ZDHHC17, ZNF385B, ZNRF1, ZNF438, ZNF423, ZNF655, ZNF704, ZNF157, ZNF41, ZWILCH, ZNF304, ZDHHC22
Column: ab-22-0432-Supplementary-Table-8.pdf-67-ZDHHC17
Caption: for BD (Fst>0.29, θπ>2.10), GY (Fst>0.19, θπ>2.40), HZ (Fst>0.20, θπ>2.35), and OL (Fst>0.21, θπ>2.33) (**Supplementary Table S8**)

Genes (10): ZFPM2, ZMIZ2, ZNF277, ZDHHC22, ZDHHC17, ZNRF2, ZNF322, ZNF423, ZMAT1, ZNF804B
Column: ab-22-0432-Supplementary-Table-8.pdf-67-ZDHHC17_1
Caption: for BD (Fst>0.29, θπ>2.10), GY (Fst>0.19, θπ>2.40), HZ (Fst>0.20, θπ>2.35), and OL (Fst>0.21, θπ>2.33) (**Supplementary Table S8**)

Genes (22): ACKR1, ADCY10, ABHD17B, ACSM1, ADGRB3, ABCG2, ALK, ADAMTS6, AKIRIN2, AMMECR1, ADARB2, AKAP12, ADAM11, AFF2, ADAMTS14, ADAM22, ABL2, ALX4, ADCK1, ACBD6, AKAP9, ALPK1
Column: ab-22-0432-Supplementary-Table-8.pdf-68-Unnamed_5
Caption: for BD (Fst>0.29, θπ>2.10), GY (Fst>0.19, θπ>2.40), HZ (Fst>0.20, θπ>2.35), and OL (Fst>0.21, θπ>2.33) (**Supplementary Table S8**)

Genes (24): AP3S1, ARPP21, ANO2, ATF3, ARHGAP24, ARID1A, ATP2C2, ATP7A, ANKRD31, ATL1, ARF6, AMMECR1, ANKK1, ATP5MC2, ARHGAP10, ANO4, APOD, ARHGAP6, ASTN1, ATXN3, ATRX, ANO6, APOB, ARPC1A
Column: ab-22-0432-Supplementary-Table-8.pdf-69-AMMECR1
Caption: for BD (Fst>0.29, θπ>2.10), GY (Fst>0.19, θπ>2.40), HZ (Fst>0.20, θπ>2.35), and OL (Fst>0.21, θπ>2.33) (**Supplementary Table S8**)

Genes (16): CAMK2G, AVL9, BCOR, AWAT1, CAPN8, BBS9, CAMKMT, BICD1, BORCS5, CALD1, BCLAF3, B4GALT6, C1GALT1C1, CALCOCO1, BCAR3, CACNA2D1
Column: ab-22-0432-Supplementary-Table-8.pdf-70-AVL9
Caption: for BD (Fst>0.29, θπ>2.10), GY (Fst>0.19, θπ>2.40), HZ (Fst>0.20, θπ>2.35), and OL (Fst>0.21, θπ>2.33) (**Supplementary Table S8**)

Genes (25): CAPN8, CCDC88A, CHSY3, CLEC4A, CDO1, CLIC2, CCL1, CLEC16A, CCNJ, CFAP300, CCAR1, CLIP2, CCND1, CLYBL, CNGB1, CHKA, CERS6, CD5, CASZ1, CCSER1, CHRM3, CERT1, CDK19, CDKL2, CLCN5
Column: ab-22-0432-Supplementary-Table-8.pdf-71-CAPN8
Caption: for BD (Fst>0.29, θπ>2.10), GY (Fst>0.19, θπ>2.40), HZ (Fst>0.20, θπ>2.35), and OL (Fst>0.21, θπ>2.33) (**Supplementary Table S8**)

Genes (22): CRADD, CSF2RB, CTDP1, COMMD10, COG6, CNTNAP4, CNTNAP5, CSN2, CTNNA3, COL19A1, CRY2, COL6A5, CREBRF, COL26A1, COL22A1, CSMD1, COL23A1, CPVL, CNTN5, COL3A1, COG5, CTNNA2
Column: ab-22-0432-Supplementary-Table-8.pdf-72-CNOT8_GEMIN5
Caption: for BD (Fst>0.29, θπ>2.10), GY (Fst>0.19, θπ>2.40), HZ (Fst>0.20, θπ>2.35), and OL (Fst>0.21, θπ>2.33) (**Supplementary Table S8**)

Genes (20): DDX25, CWC22, DACH1, CYTH4, DDC, CTTNBP2, CTNNA3, DBH, DENND1A, CWF19L2, DDR2, CXCL12, DCDC1, DDX6, DCLK2, CUBN, DCAF5, CTNND2, DBX2, DCP1A
Column: ab-22-0432-Supplementary-Table-8.pdf-73-CTNNA3
Caption: for BD (Fst>0.29, θπ>2.10), GY (Fst>0.19, θπ>2.40), HZ (Fst>0.20, θπ>2.35), and OL (Fst>0.21, θπ>2.33) (**Supplementary Table S8**)

Genes (24): DMD, DSE, DNAAF11, DUS2, DTX4, DMGDH, DPP10, DSCC1, DLC1, DIXDC1, DISC1, DERA, DOCK5, DIAPH3, DGKZ, DLGAP1, DST, DLG2, DNAJC12, DPY19L4, DIAPH2, DPY19L1, DUSP8, DTNA
Column: ab-22-0432-Supplementary-Table-8.pdf-74-DEPTOR
Caption: for BD (Fst>0.29, θπ>2.10), GY (Fst>0.19, θπ>2.40), HZ (Fst>0.20, θπ>2.35), and OL (Fst>0.21, θπ>2.33) (**Supplementary Table S8**)

Genes (16): EML5, ECPAS, EIF3H, DRC8, ENPP2, ELFN1, EPS8, EFR3A, EPAS1, ELK3, EPHA6, EFL1, EHD3, EDA, ELMO1, EPHA3
Column: ab-22-0432-Supplementary-Table-8.pdf-75-DUSP8
Caption: for BD (Fst>0.29, θπ>2.10), GY (Fst>0.19, θπ>2.40), HZ (Fst>0.20, θπ>2.35), and OL (Fst>0.21, θπ>2.33) (**Supplementary Table S8**)

Genes (15): ERO1A, ERLIN1, FAM184B, FBXO43, FAM13A, ERG, EPS8, ERBB4, EXOC3L4, FBXL17, ERC1, ERC2, ETS1, EXOSC10, EXOC4
Column: ab-22-0432-Supplementary-Table-8.pdf-76-EPS8
Caption: for BD (Fst>0.29, θπ>2.10), GY (Fst>0.19, θπ>2.40), HZ (Fst>0.20, θπ>2.35), and OL (Fst>0.21, θπ>2.33) (**Supplementary Table S8**)

Genes (22): GABPA, GFOD2, FHIT, GCKR, FCGR3A, FBXW7, FOXN3, FOXP2, FOXO1, FOCAD, FRMD4A, FER1L6, FBXW2, FRY, GDAP2, GATA6, FOXN2, FN1, GALNT7, FGF14, FER, GEMIN5
Column: ab-22-0432-Supplementary-Table-8.pdf-77-FBXW2
Caption: for BD (Fst>0.29, θπ>2.10), GY (Fst>0.19, θπ>2.40), HZ (Fst>0.20, θπ>2.35), and OL (Fst>0.21, θπ>2.33) (**Supplementary Table S8**)

Genes (18): GRIK4, GRM5, GRID2, GMDS, GRIK1, GRM8, GPD2, GMPS, GREB1L, GLUL, GFOD2, GPM6B, GLI3, GRIP1, GPR155, GMFB, GLYATL2, GRIA4
Column: ab-22-0432-Supplementary-Table-8.pdf-78-GFOD2
Caption: for BD (Fst>0.29, θπ>2.10), GY (Fst>0.19, θπ>2.40), HZ (Fst>0.20, θπ>2.35), and OL (Fst>0.21, θπ>2.33) (**Supplementary Table S8**)

Genes (14): HIBADH, HORMAD2, HOMER1, GSG1L, GUCY2C, GULP1, HDAC9, HELQ, GTF3C6, HELZ, HECW1, HS3ST3A1, HSF5, GRM8
Column: ab-22-0432-Supplementary-Table-8.pdf-79-GRM8
Caption: for BD (Fst>0.29, θπ>2.10), GY (Fst>0.19, θπ>2.40), HZ (Fst>0.20, θπ>2.35), and OL (Fst>0.21, θπ>2.33) (**Supplementary Table S8**)

Genes (18): HSF5, IFRD1, IL1R1, IGDCC3, HSPA12A, ITPR2, IMPG2, IQSEC3, ITPRID1, IL27RA, HTR3B, IMPG1, HSPA6, IL22RA1, IRS4, IMMP2L, ITGA8, ITGA4
Column: ab-22-0432-Supplementary-Table-8.pdf-80-HSF5
Caption: for BD (Fst>0.29, θπ>2.10), GY (Fst>0.19, θπ>2.40), HZ (Fst>0.20, θπ>2.35), and OL (Fst>0.21, θπ>2.33) (**Supplementary Table S8**)

Genes (17): KCNT2, KIT, KLHL1, KCNA1, KCNQ1, KCNIP4, JAG1, KIF13A, KDM4C, ITPRID1, KDM6A, KLF12, KCNN2, KIRREL3, KIAA0825, JAK2, KALRN
Column: ab-22-0432-Supplementary-Table-8.pdf-81-ITPRID1
Caption: for BD (Fst>0.29, θπ>2.10), GY (Fst>0.19, θπ>2.40), HZ (Fst>0.20, θπ>2.35), and OL (Fst>0.21, θπ>2.33) (**Supplementary Table S8**)

Genes (18): KLHL29, LMNTD1, KMT2A, LIPT2, KY, KRTAP6-1, LGR5, KLHL8, LIN7C, LCORL, KLHL1, LHFPL2, KNG1, LINGO2, LMO3, LGR4, KLHL30, LIN9
Column: ab-22-0432-Supplementary-Table-8.pdf-82-KLHL1
Caption: for BD (Fst>0.29, θπ>2.10), GY (Fst>0.19, θπ>2.40), HZ (Fst>0.20, θπ>2.35), and OL (Fst>0.21, θπ>2.33) (**Supplementary Table S8**)

Genes (20): MCPH1, MDFIC, MET, MEIS2, MED12L, MAGED1, MICAL2, MAG, MAN1C1, MAT1A, MED14, MEIG1, MALT1, MGAT4C, MEPE, MAD1L1, MAFK, MARK2, MAGT1, METTL4
Column: ab-22-0432-Supplementary-Table-8.pdf-87-MAD1L1
Caption: for BD (Fst>0.29, θπ>2.10), GY (Fst>0.19, θπ>2.40), HZ (Fst>0.20, θπ>2.35), and OL (Fst>0.21, θπ>2.33) (**Supplementary Table S8**)

Genes (24): NBAS, MYO16, NCAPG, MRPL19, MYO5B, MRPS14, NBEA, MS4A13, MNS1, MTUS2, MOB2, MYOM1, MTOR, MTHFD1, MYH10, MYL10, NAP1L1, NCAM1, MLC1, MYLK3, MYC, MRPS31, MYO3A, MOV10L1
Column: ab-22-0432-Supplementary-Table-8.pdf-88-MICAL2
Caption: for BD (Fst>0.29, θπ>2.10), GY (Fst>0.19, θπ>2.40), HZ (Fst>0.20, θπ>2.35), and OL (Fst>0.21, θπ>2.33) (**Supplementary Table S8**)

Genes (18): NCOA1, NDUFV1, NCKAP5, NCOR2, NDC80, NIN, NELL2, NLGN4X, NOD1, NEK10, NKAIN3, NKAIN2, NLGN1, NHS, NEK1, NEBL, NEGR1, NEO1
Column: ab-22-0432-Supplementary-Table-8.pdf-89-NCKAP5
Caption: for BD (Fst>0.29, θπ>2.10), GY (Fst>0.19, θπ>2.40), HZ (Fst>0.20, θπ>2.35), and OL (Fst>0.21, θπ>2.33) (**Supplementary Table S8**)

Genes (23): OSBPL1A, NRXN3, NRK, NOL4, NRCAM, OTOGL, NOVA1, NRXN1, NT5C2, OPCML, NSMCE3, NTRK3, NTN4, PADI3, NOD1, OSBPL3, NTMT2, OTOP1, NRXN2, NPY, NRG3, NOXRED1, NPRL3
Column: ab-22-0432-Supplementary-Table-8.pdf-90-NOD1
Caption: for BD (Fst>0.29, θπ>2.10), GY (Fst>0.19, θπ>2.40), HZ (Fst>0.20, θπ>2.35), and OL (Fst>0.21, θπ>2.33) (**Supplementary Table S8**)

Genes (22): ASAP2, PDCL3, PHF14, PDE8B, PALM2AKAP2, PCYT1B, PAQR5, PDZRN4, PDE1C, PHF19, PADI4, PELI2, PCBP3, PHF2, PAWR, PCBD2, PHACTR2, PIGN, PDE9A, PDGFD, PHGDH, PATJ
Column: ab-22-0432-Supplementary-Table-8.pdf-91-PADI3
Caption: for BD (Fst>0.29, θπ>2.10), GY (Fst>0.19, θπ>2.40), HZ (Fst>0.20, θπ>2.35), and OL (Fst>0.21, θπ>2.33) (**Supplementary Table S8**)

Genes (25): PRKCE, PREPL, PLEKHA5, PPP1R1C, POU2AF1, PIGN, PRDM5, PPP1R12A, PRKCH, PPARGC1B, PRPH, PLD1, PSMG3, PLCXD3, PIK3C3, PKD2, PPFIA2, PRKG1, PKD1L2, PPP1R12B, PROM1, PRKN, PRKAR2A, PLPPR4, PIK3CG
Column: ab-22-0432-Supplementary-Table-8.pdf-92-PIGN
Caption: for BD (Fst>0.29, θπ>2.10), GY (Fst>0.19, θπ>2.40), HZ (Fst>0.20, θπ>2.35), and OL (Fst>0.21, θπ>2.33) (**Supplementary Table S8**)

Genes (25): RASAL2, PTPRD, RARB, PTPRG, RCAN2, PTPN3, RERE, RBMS3, PSTPIP1, RAPGEF6, RCN2, RELN, PYY, RECK, PUM3, RBFOX1, RBM24, PUS7, RFX8, PYROXD1, RAMP3, RELCH, QRFPR, RABGAP1L, RAB10
Column: ab-22-0432-Supplementary-Table-8.pdf-93-PSMG3_TMEM184A
Caption: for BD (Fst>0.29, θπ>2.10), GY (Fst>0.19, θπ>2.40), HZ (Fst>0.20, θπ>2.35), and OL (Fst>0.21, θπ>2.33) (**Supplementary Table S8**)

Genes (23): ROR1, RIOK3, RIMS2, RNF213, RNF43, RP1L1, RRN3, RGS6, RNASEH2B, RNF145, RUNDC3A, RNF38, RNF19A, RSU1, RPGR, ROBO1, ROBO2, RGL1, SAP130, SAMSN1, RUNX1, RORA, S100Z
Column: ab-22-0432-Supplementary-Table-8.pdf-94-RGL1
Caption: for BD (Fst>0.29, θπ>2.10), GY (Fst>0.19, θπ>2.40), HZ (Fst>0.20, θπ>2.35), and OL (Fst>0.21, θπ>2.33) (**Supplementary Table S8**)

Genes (16): SCMH1, SAR1B, SEPTIN10, SCLT1, SCEL, SCN10A, SH3KBP1, SCAF8, SH3GL2, SFTPD, SHANK2, SH3RF3, SGK1, SELENOV, SIK3, SEC24B
Column: ab-22-0432-Supplementary-Table-8.pdf-95-SAP130
Caption: for BD (Fst>0.29, θπ>2.10), GY (Fst>0.19, θπ>2.40), HZ (Fst>0.20, θπ>2.35), and OL (Fst>0.21, θπ>2.33) (**Supplementary Table S8**)

Genes (29): SORCS2, SNX25, SLC14A2, SMYD3, SLC15A5, SIMC1, SOCS5, SNX16, SNX24, SMC1B, SLCO1A2, SLC24A2, SLC7A14, SLC25A20, SLC6A2, SLC15A2, SKAP1, SOHLH1, SNX12, SLC16A2, SLC2A13, SLC2A1, SLC13A1, SLC9C2, SOX5, SLC23A2, SMC1A, SLC4A1, SLC29A2
Column: ab-22-0432-Supplementary-Table-8.pdf-96-SIMC1
Caption: for BD (Fst>0.29, θπ>2.10), GY (Fst>0.19, θπ>2.40), HZ (Fst>0.20, θπ>2.35), and OL (Fst>0.21, θπ>2.33) (**Supplementary Table S8**)

Genes (27): SYT1, SYT10, TAAR8, TAF2, SPDL1, SOX9, ST3GAL1, ST8SIA4, SPTLC3, SPG21, SOX5, STOX2, SPTLC2, SYVN1, STAT3, STPG4, STX2, ST8SIA1, STARD8, STK32A, STARD3NL, SRRM4, SULF1, SYTL5, SUGCT, SPICE1, STMN4
Column: ab-22-0432-Supplementary-Table-8.pdf-97-SOX5
Caption: for BD (Fst>0.29, θπ>2.10), GY (Fst>0.19, θπ>2.40), HZ (Fst>0.20, θπ>2.35), and OL (Fst>0.21, θπ>2.33) (**Supplementary Table S8**)

Genes (18): TAF2, TANC2, THADA, TEX11, TECRL, TCF3, TCF12, TG, TENT2, TENM1, TET1, TFEC, TEX44, TCF4, TBC1D19, TDRD7, TEX48, THEMIS
Column: ab-22-0432-Supplementary-Table-8.pdf-98-TAF2
Caption: for BD (Fst>0.29, θπ>2.10), GY (Fst>0.19, θπ>2.40), HZ (Fst>0.20, θπ>2.35), and OL (Fst>0.21, θπ>2.33) (**Supplementary Table S8**)

Genes (30): THSD4, TNS3, TMBIM6, TMEM178A, TMEM63C, TLK2, TNC, TLL1, TMEM135, THSD7B, TMEM132B, TPK1, TNS1, TNXB, TNFSF8, IFT54, TPH2, TLK1, TMEM182, TMEM71, TNFSF4, TIAM1, TMEM268, TMED8, TMOD1, TRERF1, THEMIS, TMEM248, TMEM196, TLR2
Column: ab-22-0432-Supplementary-Table-8.pdf-99-THEMIS
Caption: for BD (Fst>0.29, θπ>2.10), GY (Fst>0.19, θπ>2.40), HZ (Fst>0.20, θπ>2.35), and OL (Fst>0.21, θπ>2.33) (**Supplementary Table S8**)

Genes (21): USH2A, UCHL5, SKIC3, TSPOAP1, TXNDC8, TTC29, UBE2W, TSPAN7, TTBK1, TRPS1, TTC27, UNKL, TSPAN5, USP10, UBE4B, TRHDE, UBE2E1, UBE2D3, USP13, TRIM60, TULP3
Column: ab-22-0432-Supplementary-Table-8.pdf-100-TRHDE
Caption: for BD (Fst>0.29, θπ>2.10), GY (Fst>0.19, θπ>2.40), HZ (Fst>0.20, θπ>2.35), and OL (Fst>0.21, θπ>2.33) (**Supplementary Table S8**)

Genes (28): ZNRF1, ZNF438, XPA, WWC3, WDR11, WDR7, XKR4, ZNF248, ZNF385B, USP4, WNT5B, XDH, WDR20, UST, USP13, ZDHHC22, WDR26, VWC2, USP9X, ZDHHC14, WDR72, ZBED3, ZNF655, ZBTB16, VAMP7, YAP1, YES1, ZNF469
Column: ab-22-0432-Supplementary-Table-8.pdf-101-USP13
Caption: for BD (Fst>0.29, θπ>2.10), GY (Fst>0.19, θπ>2.40), HZ (Fst>0.20, θπ>2.35), and OL (Fst>0.21, θπ>2.33) (**Supplementary Table S8**)

Paper: PMC10330983 (part 6 of 6)
